Source: Rummagene, which extracts columns of genes from supplementary tables. Genes are given as human symbols even where the study used another organism, and not in the table's order.

Genes (17): CXCL5, IL9, IL27, CXCL10, IL6, IL5, CCL7, IL17A, CCL5, CCL2, IL18, LIF, IL31, IL10, CRP, IL2, IL22
Column: 41419_2020_2748_MOESM1_ESM.docx-2-Analyte
Caption: respiratory distress syndrome. The increase in lung weight strongly correlated with the MSS (Table **1**)  Supplementary Materials

Paper: PMC7363887
